Paper: PMC9822106 (part 83 of 178)
Source: Rummagene, which extracts columns of genes from supplementary tables. Genes are given as human symbols even where the study used another organism, and not in the table's order.

Column: pcbi.1010761.s009.xlsx-Epi_GEMs-V2029
Genes (47): ZNF222, IL12RB2, LCAT, TOP3B, GCA, PLEKHG3, HNRNPUL2, DIS3, HAS2, TRAF5, ATP6V1B2, SEZ6, GZF1, DCTN4, SLC35E3, NEK8, BBIP1, MCTP2, GRIPAP1, CRTC2, FBXW7, SLC15A4, KLF5, MXRA8, RERE, GPM6B, ZNF654, DENND1B, SMIM5, THAP6, DRC8, ZNF432, KCTD12, ZNF141, ZNF875, RND3, SP140L, SLC16A13, CCR7, CPD, HHAT, INPP5K, ZFYVE27, ZC3H8, INTS8, KIF5C, ELL2

Column: pcbi.1010761.s009.xlsx-Epi_GEMs-V2030
Genes (43): F8A1, TRIM5, DMTF1, CCNB1, RAB3GAP1, NCOA6, SOCS1, PRR14L, ZC3H18, PCMTD2, MRPS31, AREL1, TBL1X, NTHL1, EFEMP1, SLC7A6OS, SHROOM1, NRIP1, ZBTB4, TOM1, ZCCHC3, DUSP14, ZNF333, SLC36A4, AKR1C2, BTN2A1, SLC9A8, GIGYF1, PMCH, USP38, MPHOSPH9, ZMYM6, HS3ST3B1, TECPR1, FBXO28, STAG1, MEPCE, PMS1, CLOCK, DAPK1, COG2, MLLT6, ATP2B1

Column: pcbi.1010761.s009.xlsx-Epi_GEMs-V2031
Genes (46): RFNG, TBC1D15, RDH13, ZBED6, NUSAP1, EMILIN2, BMI1, USP32, H2BC15, PIK3C2A, PDE2A, FAAP100, ZNF586, ARHGAP27, CORO7, TAF3, FHL1, NDE1, FBXO41, RAMP2, ZNF692, PMS1, FGFBP1, ZNF121, KCNK6, RMDN2, ZBTB38, SRGAP2, ACKR3, SBK1, ATF1, SMAD4, RFWD3, SF3B3, STAU2, COL7A1, ZFP91, EMP2, ABCA2, NUP43, C19orf38, USP9Y, FRMD4A, DOCK5, AKAP7, KIAA2013

Column: pcbi.1010761.s009.xlsx-Epi_GEMs-V2032
Genes (45): FUT8, PNPT1, CYSRT1, PPP4R3B, ZNF318, GABBR1, DAB2, ZNG1B, OMA1, SFR1, APOM, DOCK11, ATP6V1B2, C1QB, FAR1, TRMT10B, CXADR, ZBTB41, TBC1D19, EPAS1, TPCN2, ZCCHC3, NUAK1, ZNF518A, LPL, IFI27, SLC16A13, NLK, C2orf69, PEX6, ZNF335, SIGLEC7, NVL, WIPF2, PRKAA1, DRAM1, BCOR, DENND1B, SETX, NUP43, ZNF507, TOR4A, ARHGEF15, STRN, CBFA2T2

Column: pcbi.1010761.s009.xlsx-Epi_GEMs-V2033
Genes (46): CHMP6, NADK, DENND4C, NUP214, MMP1, MDM4, ATG9A, TEPSIN, KIF19, RBM41, SIPA1L3, AGO1, CA13, ZBED4, RNF125, LYNX1, PAQR6, FOXJ3, PLTP, ZNF227, WWTR1, JAML, KAT6A, GAPT, LRIF1, FAM76B, TMED8, WFDC2, CDKN2C, TRIM25, SKI, PPP6R1, KDM4B, ZBTB35, AKAP8, TARS3, CD200, OTUD3, SAMD10, NISCH, CENPC, GPATCH1, RPP21, LGALS3BP, STK24, GNPAT

Column: pcbi.1010761.s009.xlsx-Epi_GEMs-V2034
Genes (45): KAT2B, HENMT1, LGALS1, SEC23A, AMTN, TTYH3, CALCOCO1, POLM, ZNF234, YLPM1, P2RY11, FAM219B, HDAC4, ZNF253, CCDC159, CD40, KDM2A, APOBEC3C, MFGE8, CENPT, RRP12, EGR2, PHLPP2, CYB5D2, NAB1, TUBD1, GDPD1, LTN1, SETDB2, STK24, NDST2, BTN2A1, ASAP1, PCNX4, HIRA, OSBPL5, ZNF875, RDH5, SLC30A7, ZNF84, RPUSD2, ARRB1, BCL11A, UBN2, RIT1

Column: pcbi.1010761.s009.xlsx-Epi_GEMs-V2035
Genes (44): WDR54, NDRG1, PTPRS, NPIPB4, SEC16A, SLF1, PLCL2, TSLIG3C, ZNF410, CD79B, POLI, COG5, USP35, FAM111A, DOCK5, ADTRP, RBM47, AMIGO2, SNIP1, ZSWIM6, SENP7, AMPD2, ZNF282, GTF2IRD2B, GTF3C1, SDR16C5, N4BP1, FANK1, UBE4A, NCOA1, RRM2B, DENND1A, ZNF683, CDK17, PAQR8, CALCRL, TCF7, ATXN1, PABIR2, PHLDA2, TBPL1, MIGA1, ZNF800, SLC33A1

Column: pcbi.1010761.s009.xlsx-Epi_GEMs-V2036
Genes (46): DICER1, SMC1A, PLPP5, TNKS, PEX39, CLMN, INTS3, RAI14, HELZ, CHD1L, RAB8B, HTT, SUGCT, AGA, SKIC2, KIAA0319L, GMFB, NHERF2, ZNF143, AURKB, NDST2, H3-5, GALNT11, SLC16A13, QRSL1, DYRK2, GTF2IRD2B, TLE3, MMP1, TAF8, GOLPH3, KDM4B, ATP2A3, LRBA, FBXL17, HACD1, IFI30, NUP50, TSPAN7, MSL1, SPATA20, SOCS5, KLRG1, TMEM41B, NECTIN2, PLCG1

Column: pcbi.1010761.s009.xlsx-Epi_GEMs-V2037
Genes (45): KDM3B, SOX2, EGLN3, KLK6, ZFYVE26, DGCR2, WNT10A, MLLT11, MED1, SLC7A6, NPC2, GSAP, BGN, HPS3, ALDH2, QTGAL, PIP4P2, FAM217B, ESM1, CUX1, PITX1, HPSE, MTA2, C1orf54, DDHD2, LTBP4, P2RX7, NEK9, TK1, TMF1, SATB1, MAL, FBXO9, H1-0, NTHL1, MSRB1, SEC31B, BORCS6, LRFN1, ELF3, PLAU, ENPP4, ATG16L1, FBXW7, KMT2C

Column: pcbi.1010761.s009.xlsx-Epi_GEMs-V2038
Genes (45): VPS39, CD81, GNA13, HUS1, CAPS, PHF12, ZNF677, SPINK5, CXXC5, CCDC82, H2BC5, SENP5, PTN, ZNF646, ERCC6L2, HAVCR2, MTG1, TRIB3, CYP4V2, MKI67, NIN, POLR3A, PEX1, MIGA2, ZNF280C, BAG3, TMEM86B, HSPBAP1, TMEM182, PPP1R3D, TMEM106B, SLC30A1, MIB1, ADGRL4, MCTP2, DHRS3, JSRP1, FBXW7, TLE4, FBXO31, VPS18, ZNF808, NBPF19, TMEM267, TARS3

Column: pcbi.1010761.s009.xlsx-Epi_GEMs-V2039
Genes (45): NXF1, PRMT9, MTMR3, ZNF181, KCNMA1, TOP3B, SP4, RASA1, MRPL10, SGMS1, CHMP6, PILRB, NADSYN1, CCL28, AFF1, PCIF1, ASAH1, DGCR8, H6PD, NBAS, TBP, PANK3, AP5M1, RBM12, C12orf60, LPCAT2, RAD9A, PLK1, CCDC144A, ZNF589, PELI2, PACS1, EGLN3, H1-2, SLC25A20, AHCYL2, DGLUCY, CENPV, MTG1, NCDN, ZYG11B, SIRT1, NADK, FBXO21, CTDP1

Column: pcbi.1010761.s009.xlsx-Epi_GEMs-V2040
Genes (46): EEIG2, TNFRSF11B, CASP10, TRIM41, NLRP1, ZNF554, ZNF736, TNNT1, FEM1B, RUNDC1, NSF, FHIP2A, KPNA2, CDKN2A, CCDC97, PTPRJ, HHAT, NEU3, ANKRD42, WDR73, ASAH1, CCSAP, DENND6A, NVL, ZNF514, PPWD1, PLEKHO2, SEC24A, FBXL17, CWC22, MCM9, ARHGEF40, TACC3, GNG2, ZFX, IGF1, ATR, PRKCH, APOL1, RAI14, PHKA2, MSL1, ABHD10, PUS10, IRF2BPL, SSX2IP

Column: pcbi.1010761.s009.xlsx-Epi_GEMs-V2041
Genes (47): STIM1, MOSPD2, RRM2B, SEC24C, RAB27A, SLC39A10, PLXNA3, IKZF3, ATF1, RPP21, KIF22, PLAUR, PRPF3, BST1, SLC35A3, CDH5, FBXO28, TTC38, ZNF10, TTC33, SEPSECS, FLVCR2, AGL, RAB2B, TRAPPC2, ZC3H10, ZNF682, PCBP3, UBR5, C5orf63, CISH, DLL4, SERINC5, NCOA1, SKIC2, PPM1F, DCAF16, THAP1, AKR1B10, SMYD4, LPCAT4, MTSS1, ZNF160, NR3C1, WDFY1, SCAF4, CPNE8

Column: pcbi.1010761.s009.xlsx-Epi_GEMs-V2042
Genes (43): SETDB1, PMAIP1, ZNF142, BEST1, FAM174B, KRIT1, SCYL2, SKIC2, KCNN4, DDX19A, BTN2A1, SERF1A, B4GALT5, SEC16A, TBCCD1, SPON2, OXR1, TMLHE, NLK, MED13L, OSBPL10, TRAT1, GPALPP1, ARB2A, S100B, SETDB2, YBX3, NTS, TOX, ZNF180, MYL9, MIA2, TMEM120B, C2orf42, STC2, ANKFY1, DENND2D, LZTR1, SCAMP4, IL12RB1, PGGT1B, NEK8, CARD11

Column: pcbi.1010761.s009.xlsx-Epi_GEMs-V2043
Genes (45): TLE4, TRIM5, CD40, ABHD10, LSR, SETD4, ACOX1, MMS22L, BCL9L, TMEM260, CD9, FAM43A, RGS2, RAB27B, DDHD2, ZNF345, HEATR1, ARL11, FAM184A, SZT2, CCL23, NR2C2, DMGDH, DSC2, BNIP3L, HOPX, CPNE8, ANKHD1, IGFL2, GOLGA8A, TMEM204, EPHA4, NIN, TUT7, SIRT1, RAD51D, DEFB1, ZZEF1, ZNF419, TPCN2, ANKS1B, RPRD2, VCAN, NUDCD3, PDGFRA

Column: pcbi.1010761.s009.xlsx-Epi_GEMs-V2044
Genes (48): UBE2S, MPRIP, TRAPPC5, CYSLTR1, ANKRD27, ZBTB4, HELLS, DICER1, EMILIN2, ZNF394, STRN4, RUNX3, S100A11, ITGAM, KIAA1328, RALGAPA1, SPINT2, VIRMA, MCOLN2, WDFY4, ZNF383, OLR1, CIPC, EED, PTP4A3, RNF168, NIPAL3, PAQR8, KRT5, PTPRG, COX18, CBX4, ARK2N, TSGA10, COL15A1, FLOT2, TESPA1, EEF1G, LILRB4, TTPAL, TSPAN32, FAM167B, KCTD2, MAML3, ASTE1, PARP4, TMEM116, FRMD8

Column: pcbi.1010761.s009.xlsx-Epi_GEMs-V2045
Genes (44): PRKX, HEATR3, NABP1, DHX37, GPR155, IKBKB, XYLT1, ULK2, ATP6V1A, SAMD1, PDE4DIP, AP1M1, CSF1R, SERPINB9, ZNF646, GDPD5, DNAJC16, ITGA9, SLC30A7, USP19, GLE1, SCAF8, CERT1, ITFG1, MBD6, WHRN, PPM1A, ABAT, MMAA, APH1B, ARL17A, GJA1, PPIC, TAF4, ZXDA, OTUD5, ELMOD3, KLK1, PDE7A, SUPT6H, NUP58, CEP120, DIS3L2, KLHDC10

Column: pcbi.1010761.s009.xlsx-Epi_GEMs-V2046
Genes (50): PECAM1, TOR1AIP2, SIMC1, SYTL3, ZFYVE28, PDZD8, CEMIP, PCSK5, NT5C2, MAPK14, GPD2, AGTPBP1, HDAC4, HOXD8, TMEM131L, CD68, IFT38, BBIP1, SEC23IP, SUGP2, ABCA4, ZCWPW1, NEDD9, PREPL, PLCG2, TRAF6, ZNF394, RUFY2, FZD10, ATXN2, SIGLEC7, RNASE1, SETD5, HIF1AN, PTPRN2, ZNF500, ZNF780A, VCL, CKM, DOT1L, NADK, ACBD4, RAB31, HIP1R, FASTKD5, C6orf132, PRKAR2A, ANTXR2, DDHD1, ATM

Column: pcbi.1010761.s009.xlsx-Epi_GEMs-V2047
Genes (44): SOCS7, DDHD1, JOSD1, THAP1, PDIK1L, KIF2A, TCAP, HAGHL, PPP2R5A, SLC9A6, KANSL3, GAS7, TBC1D9, SLX1A, WIPF3, TSPAN5, ABRAXAS1, SAMTOR, USP25, PTPRG, MARCO, TTC13, ADIRF, CRIP2, LYRM7, VNN2, GABBR1, SGF29, SMNDC1, RFX5, HTT, RARRES1, MOB1B, ANKRD17, FAM110D, CCL28, COP1, ZNF281, SLF1, SMPD1, PDS5B, TTLL4, USP32, GPR35

Column: pcbi.1010761.s009.xlsx-Epi_GEMs-V2048
Genes (44): SLC38A9, ZNHIT6, SENP5, ZNF792, CALCRL, BLTP3B, OLFML2B, EZH1, ZFP14, ZNF317, ADCY7, POLD4, APOOL, RARRES2, BOD1L1, LCOR, SIPA1L3, MTM1, RUFY1, WDR48, ALG6, PPP1R3B, RLN1, HDAC10, GFOD1, GCA, ZNF350, ERGIC1, TMEM182, PPIL2, CD83, TMEM106A, IL4R, ATM, ZNF318, ZNF518B, MEF2A, SYNE1, BRD1, BACE2, MIGA1, TRABD2A, TNFAIP3, PEX39

Column: pcbi.1010761.s009.xlsx-Epi_GEMs-V2049
Genes (44): FAR2, GPCPD1, ZCCHC10, APH1B, APOC1, C1orf162, BDKRB2, AFF3, ZNF160, MAFF, METTL8, SMCO4, CLIC3, ACKR4, RASA2, UPK1B, SUCO, DENND6B, TSHZ1, AXL, RESF1, CREBBP, PPTC7, ECHDC2, TACC3, CLEC14A, MROH1, ZNF335, C6orf132, TSC1, LPCAT2, UMAD1, SLC37A3, ZC3H18, C2orf68, STK26, ACYP2, XYLT1, HUWE1, CACNA1A, DSC3, MLLT10, CNOT4, ZNF182

Column: pcbi.1010761.s009.xlsx-Epi_GEMs-V2050
Genes (45): PI4KB, TMEM120B, ANKHD1, PLD4, ZNF432, MTMR11, ENDOV, CP, LTBP4, WWC3, RHBDF2, THADA, LAIR1, ING5, GPR82, DENND11, UBE4B, CCDC174, ADAT1, ABCA1, COL7A1, TNKS, JAG1, QTMAN, MED13L, MSRB1, HERC1, ARHGEF2, ATMIN, HELB, NINJ2, IGIP, ST3GAL5, SSH1, TUBGCP5, MCOLN1, USP4, TRIM11, CABLES2, MBTD1, KIF2A, GDPD5, RCOR3, HELQ, RALGAPA2

Column: pcbi.1010761.s009.xlsx-Epi_GEMs-V2051
Genes (46): ACRBP, ARL8B, DNAJA4, TDRD9, DENND1B, SNX30, ZNF83, TSPAN5, CBFA2T2, PAPOLG, UBN2, BTG1, SLC6A16, UBE2Q1, TRMT13, KIAA0825, KLF16, ZNF282, ATF2, KBTBD2, ABCA7, CAPN10, DYRK1A, ZNF267, ZNF646, ARRDC3, KLHL2, GALT, ZNF785, UMAD1, TRAPPC8, JMY, ITFG2, DUSP22, AKAP8, NBPF11, CDKN2D, PRPS1, ZC3H10, NCOA1, KLHL28, CD55, KCNN4, ADAM15, PPP6R1, PANK2

Column: pcbi.1010761.s009.xlsx-Epi_GEMs-V2052
Genes (46): HELZ, LMNA, AFTPH, BCL3, ZNF787, SAXO6, EMILIN2, METTL3, GNPAT, ZNF10, MEMO1, FHL3, CSF2RA, SLFN13, SNAPC4, PLPP1, ZDHHC17, SMPD1, GABPB2, STK24, CYRIA, ZBTB24, SLC2A13, FAM76A, MLLT10, NDOR1, KCTD13, KPNA6, IL12RB1, ING3, C1QB, PLCB2, ELL, CNOT9, SLF2, HAGHL, PEX6, CASP2, HMGCS1, CTSK, OAS3, NINJ2, BMF, TTC32, DCAKD, SEC24B

Column: pcbi.1010761.s009.xlsx-Epi_GEMs-V2053
Genes (47): KIAA0930, BNIP3, POU2F1, DENND1B, GSK3B, AKR1C1, USP9Y, ZNF182, TTC12, B3GAT2, SLMAP, TLR5, RNF38, CEBPA, COL6A3, FHIP2B, SOCS2, POU3F1, STAT4, NBAS, HSDL1, LCOR, TNKS2, WDR7, ERMAP, ZNF567, MEX3C, SUPT6H, COL13A1, DHX40, RASGEF1B, BRF1, COL18A1, APP, CD96, MPZ, HSD17B7, MBD3, CD93, NKD2, DMAC2L, EP300, PHTF2, MAFF, PILRB, BLK, PHAF1

Column: pcbi.1010761.s009.xlsx-Epi_GEMs-V2054
Genes (47): PIP4P2, SNX18, RAB3GAP2, STK36, HERC5, E2F3, PCSK5, CYB5D1, ZNF844, MMP7, ERCC6L2, KLHL17, AKAP11, FBXO21, MTMR9, GPC3, CCNT1, P4HTM, ZBTB41, FADS3, POLR1F, TTF1, UBXN7, SMYD4, RUFY1, MNT, ABCA4, APAF1, RNF6, SLC25A40, RASA2, TNFRSF18, CTBP2, ZNF836, U2AF1L4, ADAM19, ADAP1, STRN4, PPP2R5E, PAGE2, DNAJC5, DHX58, CEP350, MBTPS1, ZNF302, GPR160, XPO4

Column: pcbi.1010761.s009.xlsx-Epi_GEMs-V2055
Genes (45): TBC1D10B, ZNF124, APH1B, STX12, PTGR3, NFX1, KLHDC7B, CTSC, MB, ADCY7, PTAFR, WDTC1, HENMT1, ZBTB41, ADGRF5, AIF1, SLC9A8, CLN3, ZMIZ1, OTUD1, AQP3, TPRN, ZNF180, PLCG2, CAVIN3, TMPRSS11D, RHPN1, GGA3, ABCG1, PARP6, CDK1, CNNM2, SEC24C, ZFC3H1, DENND11, CIART, TRAPPC9, CYTH3, DIPK2A, ITPRIP, RGS5, TPP2, GTF2B, ANKRD36B, ZBTB11

Column: pcbi.1010761.s009.xlsx-Epi_GEMs-V2056
Genes (46): TMEM106B, PRSS23, FES, USP6, CDK13, PMP22, SIN3A, BEST1, RAB21, ZNF284, TMEM204, TFE3, TCHP, CATSPER2, AP4B1, NOL10, HDAC9, RANBP9, RPS6KA3, MRPL53, PIK3R3, EDNRB, MIS18BP1, NEMP2, ZNF549, TRIM33, ZNF48, RNF103, GPR65, ZFAND4, ZNF675, HEXD, ATXN7L3B, XPO1, STAB1, ZG16B, THAP5, INTS8, ZNF880, TMEM164, CTBS, HAUS3, PABIR2, TMEM131, ZBTB2, CHSY1

Column: pcbi.1010761.s009.xlsx-Epi_GEMs-V2057
Genes (47): SERPINH1, MAU2, ZNF248, THAP12, SCIMP, PLAGL1, TIRAP, CDKN2AIP, SNTB1, SBSN, TMEM191C, ZRSR2, TMEM154, MYLK, SOX4, SYNE2, FRS3, IL24, ELAPOR1, SLC39A10, APP, CTTN, RAD9A, ATP7A, BROX, EXTL3, LRRC28, DNMT3A, N4BP1, H2BC21, TMEM91, CTSB, VPS13C, ERAP1, HMGCS1, MPRIP, PTPRG, ALG6, TRAPPC10, CTCF, NGDN, RDH13, MAN1A1, EGR3, TNKS, ZNF451, TNNT1

Column: pcbi.1010761.s009.xlsx-Epi_GEMs-V2058
Genes (46): TOGARAM1, DDHD1, FBXO42, STRN, IGF1, LRIG1, LRG1, SETD5, TET3, SYNC, TULP4, TOPORS, REC8, ZNF677, AVL9, ANKRD42, WASHC1, ORC4, ENDOV, OMA1, GPS2, KCNMB3, AGO1, ATG7, NCK2, ZNF891, MIGA1, ZMYM6, MPPE1, MTSS1, STK32C, DHX38, CPLX1, ZNF410, ADAMDEC1, ZNF577, NUDT7, MAP4K2, FGD4, KMT2B, KDM3A, GTPBP10, C6orf47, RHPN1, TXN, COL17A1

Column: pcbi.1010761.s009.xlsx-Epi_GEMs-V2059
Genes (46): PIK3C2A, CIC, ROBO4, ORMDL3, PDE2A, ITPR2, RCSD1, CDKN1C, N4BP2, PIF1, OSGIN2, CXCL8, STN1, MAN1A1, ITGA5, TTF1, PGGT1B, MAP7D3, TAOK2, GPCPD1, STAT6, GPATCH2L, MYL5, HMG20A, SLC37A3, GDPD5, TRMT10C, PAPOLG, TRMT6, CLEC11A, BBIP1, AKNA, EP400, GABPA, OLR1, MAN1C1, ST3GAL1, CRLF3, LAIR1, FASTKD5, ZNHIT6, CLIC3, ELF4, SCAF8, GALNT6, PTX3

Column: pcbi.1010761.s009.xlsx-Epi_GEMs-V2060
Genes (48): NAGA, LETM2, CLEC7A, GASK1B, PLAGL1, AHNAK2, EPB41L3, SMARCC2, CEBPA, ZNF345, FOSB, PIK3C3, TUT1, INPP4A, GAS7, MUCL1, CDK5R1, RCBTB1, KPNA5, SEMA3C, RAB1B, TFDP2, EIF5A2, BAG5, SMAD3, CLEC5A, OAS2, PDE6G, ZNF865, EFHC1, AFF1, GPS2, MCTP1, GPATCH1, SMG7, PNP, HOMER1, AKT2, ZNF335, ENG, CD200, GPAT4, ZSWIM1, ZMAT3, KLHL18, ETS2, IFRD1, ITGA6

Column: pcbi.1010761.s009.xlsx-Epi_GEMs-V2061
Genes (46): ARFGEF1, ZNF559, FAM167B, ADA, SMAD5, MDM4, NFX1, PRR5L, MRPL10, MAFB, HBA2, SENP6, TUBGCP6, HIPK3, MAP4K5, NAA30, TMTC2, MAP3K5, SYT11, LRRC28, HELLS, CWF19L1, C2, EXOC4, SHLD1, ANKRD36C, UMAD1, TNRC6C, RASSF7, LINS1, HUWE1, TMEM176B, SGF29, SAA1, ERRFI1, GCLC, FXYD3, HSPA2, SWAP70, FAR1, SPIDR, MEF2C, C12orf75, ITM2A, NAAA, KDM6B

Column: pcbi.1010761.s009.xlsx-Epi_GEMs-V2062
Genes (45): IFIT5, GLE1, IL17RA, IL11RA, KMT5C, CEACAM1, SLC9B1, HINFP, S100A11, WDTC1, AP1M1, MTMR4, TBC1D19, EOMES, NEDD1, CD81, PPOX, DENND5A, ATP2B4, SLX1A, ZNF559, MTMR3, MAP2K6, SLC20A1, TMEM168, FRAT2, SLC38A12, AFAP1L2, COA6, ZNF493, PRICKLE4, KCNMB3, TECPR1, RIN2, STAB1, CLASRP, TNFRSF18, MED1, PTMA, ZNF83, VAMP1, PLAG1, OLFML2B, NCALD, AMPD2

Column: pcbi.1010761.s009.xlsx-Epi_GEMs-V2063
Genes (43): NFATC1, EP400, SLC31A2, PRKCD, PLCXD1, ATXN3, CBLL1, FAM193B, PHTF1, SCYL2, RBL1, HOXD9, GPCPD1, GTF2H2, TACSTD2, GAPVD1, NAIP, STK11, SENP7, CPAMD8, FBXO9, TIGD1, GABARAP, CYP3A5, NAA40, MAU2, CHI3L1, SGSM3, ZCCHC2, VPS52, P4HA2, GATAD2A, LILRB3, PIDD1, STATH, HIVEP2, ZNF318, TTPAL, SUPT20H, CPNE2, RESF1, PABIR2, PXK

Column: pcbi.1010761.s009.xlsx-Epi_GEMs-V2064
Genes (44): TMEM143, APBB3, JUN, POU2F2, MICAL1, TGFBI, NFYA, CTSK, NEU3, ARHGAP17, FCGR2A, TENT5A, LINS1, TBPL1, PIK3C2A, CALHM2, RAB12, SDC2, NUDT7, STEAP2, ITIH5, TOP3A, TUBB, SFI1, PCED1A, YBEY, PRR14, CHFR, URGCP, ATE1, RNF38, ARB2A, SLC36A4, ARFGEF1, NBPF14, CIART, GTF2IRD2, S100A16, ZNF12, PLCXD1, ZNF682, SUPT20H, ETV6, SDR39U1

Column: pcbi.1010761.s009.xlsx-Epi_GEMs-V2065
Genes (44): IRAK4, USP19, RAD54L2, APOBEC3G, CXXC5, LTN1, HPS3, VPS52, TSPYL2, IFITM1, TMEM87B, RBM33, RNF122, CEP126, KRIT1, CCN2, EHMT1, ZFYVE28, TBC1D2B, DEPDC5, ELL, ACP5, SYT5, LEMD3, TFE3, KDM3A, MMP3, KLHL8, VPS50, HEMK1, VPS18, FZD10, COG1, DENND5A, CEP250, SPINT1, ZNF333, ATG14, SFN, PTGDS, C17orf67, FAM193B, ZNF33A, LST1

Column: pcbi.1010761.s009.xlsx-Epi_GEMs-V2066
Genes (43): PPM1D, RBM34, TARS3, ARB2A, TSC2, TBP, WDFY2, PPP1R15B, SAMSN1, CDK19, ESYT2, ZNF117, H2BC5, SULT1A3, SIT1, AGO2, LRRC58, MBD3, BEX4, OSGIN2, ZBTB40, NKD2, SCAF4, ZNF880, FBXL3, SIPA1L3, ATG14, SNCA, RAPGEF1, EMCN, ZNF180, CLEC4A, EPS15L1, CHUK, MAP9, GRK5, CCNB2, AVL9, TOR4A, TCTN3, TUBGCP4, FAM13B, CAVIN3

Column: pcbi.1010761.s009.xlsx-Epi_GEMs-V2067
Genes (42): PRPF39, DDHD2, MNT, CDK1, ZNF276, KLF12, ERMAP, ZNF318, VPS26B, ZRANB1, DZIP3, ELMO2, KIAA2013, SELENOM, IREB2, AP5Z1, NGDN, CTBS, USP22, TDO2, CYTH3, PRXL2A, NKRF, KLHL27, FCGR2A, TP53INP1, PHC2, CUL2, ZNF669, FOS, ABCC1, TGFBR1, ADAT1, ESF1, ZNF487, ZNF747, TGFB3, AGO1, EXOG, SERP2, MED17, MIB1

Column: pcbi.1010761.s009.xlsx-Epi_GEMs-V2068
Genes (44): RUNX3, GLYR1, NFYA, COG3, TRMT1, RPRD1B, SOCS7, LRRC37B, CTSC, LYPD3, TMEM181, FYCO1, STK11, STK26, SAMD4B, ZSCAN5A, RC3H2, CTSV, EHMT1, TSPYL4, ZFPM1, PPP1R14B, CASD1, SLC25A45, EVI5L, UBAP1L, BORCS5, AKAP11, ATP13A3, CARS2, HBA1, FAM117B, RIMKLB, CTBS, ZNF571, CLIC3, TMEM170A, ARMC8, SLC39A10, OSGIN2, CBLL1, MED17, ZBTB7B, GAB3

Column: pcbi.1010761.s009.xlsx-Epi_GEMs-V2069
Genes (43): TBL1X, LPAR6, ZCCHC2, DGKH, NUP58, RARRES1, NEFL, ANKRD36, PRAM1, CXCL3, ST8SIA4, ARID2, C6orf47, GPAT4, GOLGA8Q, SMOC2, ARHGAP17, UNKL, RBM45, POU2F1, FAM53B, ADNP2, PTPRB, GON4L, PDS5B, ZFHX3, RGS2, GIMAP7, FKBP15, AP1M1, IFI27, RNPC3, PLEKHN1, PHKG1, SUSD1, IREB2, PANK4, SMIM8, SP3, PLTP, ZKSCAN2, ZNF217, GPR146

Column: pcbi.1010761.s009.xlsx-Epi_GEMs-V2070
Genes (42): HELQ, PIK3R1, EP400, EAF1, CRIM1, SUPT20H, PAQR3, CHUK, ERCC6, CSAD, STX17, POGLUT1, GGA3, RNF141, ATP2B4, ZRANB1, ITGA9, PDP2, EXD3, DIDO1, MXRA5, KBTBD2, NCALD, MIB1, NRIP1, VPS13D, ZC3H18, MMP11, EAF2, VPS36, LMTK2, JOSD1, KDM3B, DGCR6, NUP107, BRPF3, AKR1C2, ESM1, PURB, ACAP3, HYPK, EPB41L3

Column: pcbi.1010761.s009.xlsx-Epi_GEMs-V2071
Genes (45): BCAS4, KLHDC10, RAD17, ATG2B, SMG6, KDM5D, AKAP12, CARNMT1, DGKQ, PELI3, HFE, LETM2, PABIR3, ZBTB25, MYL5, DCAF15, VCL, EMILIN1, POLL, CRTC1, PDPK1, AP4E1, WHAMM, NPC2, ZNF510, SLC24A1, SLC25A45, DDX10, SNRK, SYNE1, BRCC3, CD1A, CCDC71L, CKB, NUP58, MDM4, DYRK1B, NNT, RHOQ, MTF1, ZNF429, NAIF1, F8, CRIP2, COL6A1

Column: pcbi.1010761.s009.xlsx-Epi_GEMs-V2072
Genes (45): RUFY1, PHC2, HERC6, CAVIN2, NOL4L, ARHGEF26, TNFAIP6, YY1AP1, XPO4, SYT5, STX1A, PARP10, LHFPL6, MIGA1, E2F3, INTS3, ZBED5, SARM1, KDM4C, TRIM5, VPS39, HELZ, COL6A3, TPD52, FAM13A, STYX, FAR1, RALGDS, MINDY2, PAQR7, KMT2B, MIA3, MON1B, MYL1, N4BP2, TMEM154, FTH1, TXN, ESF1, FLVCR1, POLI, TCAF2, PDE4A, CREB1, NCOA1

Column: pcbi.1010761.s009.xlsx-Epi_GEMs-V2073
Genes (43): PPIL2, LIPT1, ZNF248, MAP2K7, ZNG1E, LRP3, ZFP90, IL13RA1, ARHGEF6, PTMA, CTTN, CHD8, PIP, SLC71A2, NXPE3, ZNF814, AGER, SNRK, FBXW11, KLHL2, ZMYND11, SIRPA, MINDY2, EIF2AK3, TBC1D2B, ASPM, GPR155, NCOA6, ABCC10, FLVCR2, RAPGEF6, KCNG1, CCL23, RIC1, NUP210, ZNF134, HCK, PRKX, MIS18BP1, DCN, MCM3, SYNE2, VPS13C

Column: pcbi.1010761.s009.xlsx-Epi_GEMs-V2074
Genes (41): TMPRSS11B, THAP5, H4C16, H4C8, ZNF101, TNFSF12, PREPL, PRR14L, QRSL1, FYCO1, TTC13, CKLF, SESN1, DDX60, APOD, TIPE1, TRPS1, MBD5, PARP6, PM20D2, ZRANB1, DCAF5, FAM184A, PDE4DIP, PARD6B, BLOC1S6, TTC38, ZYG11B, URGCP, ETNK1, C1R, WDR37, NFKBIA, POLR3E, ZNF141, ZC3H18, SPSB2, TBC1D24, ITPR1, CSNK1G3, ZNF493

Column: pcbi.1010761.s009.xlsx-Epi_GEMs-V2075
Genes (44): SPRR2A, RPRD1B, DCTN4, RELCH, C1R, RABGAP1, VWA5A, IGFBP6, ABCC10, ABCA7, PCGF3, RNF14, PYHIN1, TTPAL, CHN2, CCDC50, NECTIN2, MAP3K14, ZNF92, HIF1AN, EGR1, RETREG3, DDX39B, PUS7L, PWWP2A, CCL3, PGAP1, TYK2, SERPINA1, HUS1, CYB561D1, ASCL2, ZC2HC1C, UBXN2A, DGKH, CDKAL1, TANGO2, SELENON, DDIT4, GK5, MCPH1, FMO4, USP9X, NOP9

Column: pcbi.1010761.s009.xlsx-Epi_GEMs-V2076
Genes (44): ESF1, GOLGA8Q, ZFAND2A, SDE2, YJU2B, PSEN1, ERMN, STAT5B, FNDC3B, SSH1, NEDD9, DNAAF9, PPM1N, CLDN15, RBM12B, CRLF3, EPS8L1, TMEM245, USP22, PTGIR, TM4SF1, ARHGAP17, MLYCD, ZBTB24, LILRA5, PRMT9, ADPRH, SMIM14, FBN1, NFAT5, KIF21A, SLC7A11, MIGA1, ZNF266, RFLNB, LTO1, SCRN2, SLC2A11, WWP1, ATP6V1A, SLC38A9, OSBPL5, USP20, ORAI2

Column: pcbi.1010761.s009.xlsx-Epi_GEMs-V2077
Genes (42): ZC3H4, FAM53C, GALNT7, QRSL1, SFN, KLHL2, FBXO21, CDK11A, MLXIP, STK11, NKAPD1, DCAF16, VPS13A, MDFIC, OGG1, TRMT10B, RBM41, DCAF5, SLC35E3, LMNB1, ADH7, TMEM86B, SUGCT, HSDL1, ZBTB38, SMG5, OVOL1, CAV1, PEX39, NOL4L, MALL, TRIM59, PDLIM5, VSIG1, RDH5, HBB, MXRA5, FXYD1, MIIP, ZNF441, HEATR5B, RAD1

Column: pcbi.1010761.s009.xlsx-Epi_GEMs-V2078
Genes (46): KIF20B, ERCC6, PLCH2, TRAPPC14, STARD4, NSG1, RNFT1, SDE2, ZNF280D, SZT2, IL6, CES4A, C1S, HMGB2, FBXO33, NUMA1, PAN3, PRKX, SBNO1, PIK3CB, FCN1, C5orf63, ZDHHC7, IRAK4, RPS6KA5, CSTB, GALK2, RCBTB1, SNRK, LYST, BTBD9, PPP1R14A, ZNF316, PKIG, RADX, XRCC4, TSPYL2, DMXL1, TEP1, GRAP2, HSPH1, DNAAF2, DUSP14, P4HTM, GMIP, ARMH3

Column: pcbi.1010761.s009.xlsx-Epi_GEMs-V2079
Genes (46): EEF1G, ZNF561, KANSL1L, PELI1, SLC45A3, ACKR4, CXCL16, LIG4, ACRBP, TBC1D15, JOSD1, ZNF600, PTAR1, CAAP1, USP21, VAMP1, RERE, S100A4, NIBAN1, SLC33A1, DMTF1, GSN, OTUD5, ARRDC4, PTPRE, CD6, SDC1, KRT17, ATXN1L, INPP5F, SLF2, MUC1, ABHD17A, TFEC, DOCK11, KRT6B, RRAGB, BCLAF3, CTSO, DUSP5, COMP, ID2, SYCE1L, ALPK1, AGAP9, KDM3B

Column: pcbi.1010761.s009.xlsx-Epi_GEMs-V2080
Genes (46): CRADD, FAM219B, TNK2, TYK2, NPRL3, LGALS9B, SIK3, COG1, EXOC8, SLC10A7, ARL8B, SPEN, COMP, NR3C1, MCM5, RBM27, RNGTT, FUT4, FOXO1, EDEM3, WDR83, CD59, GSK3B, MLH3, SS18L1, CDK11B, STRADB, ABHD10, SETD1A, PECR, LPCAT1, SEC24C, SIMC1, CHD7, NUP98, AUTS2, INPPL1, SLC26A11, CCDC159, PPIC, TMEM65, BTG2, CDK13, B4GALT1, GNG7, LINS1

Column: pcbi.1010761.s009.xlsx-Epi_GEMs-V2081
Genes (46): FMO4, RBBP5, ABRAXAS1, CCSAP, WAPL, CIC, ZC3H7A, PSEN1, CLASRP, VAMP1, CWF19L2, DFFB, HYPK, LRIG2, GMPR, SYP, RBM43, FCGR2B, SNAP47, JAM2, RXRB, RBM12B, HERC5, ANO6, HOXD8, KCTD21, SLF2, PTPRG, GABPB2, ATXN2, PLA2G6, GIMAP8, MMP13, C15orf40, SLC2A6, BLTP2, MADD, CHCHD6, RABGEF1, EPB41, PERP, EBLN2, SNX10, PGGT1B, GNG4, TNFRSF13C

Column: pcbi.1010761.s009.xlsx-Epi_GEMs-V2082
Genes (41): ZC3H18, NUDT19, IVNS1ABP, RNF43, PATZ1, CCNT1, UBR2, PTBP2, GNG4, MTG1, LIG4, CEP250, IER5L, CBFA2T2, CD101, RPS6KB1, CSF3, PTPRB, APOC1, XRN1, AFAP1L2, CCNL2, SLC7A6OS, SSBP2, ACSS1, ZRSR2, FOXK1, CISH, DAGLB, IGF2, ELL, CACNA1A, TRAF5, PSME4, GOLGA4, POLR1F, USP20, CNPPD1, TOP2B, UBAP1L, ATXN1

Column: pcbi.1010761.s009.xlsx-Epi_GEMs-V2083
Genes (43): RFLNB, RUNX2, ADAM12, SLN, MTMR12, AFAP1L2, CBR4, CNEP1R1, JADE2, ADAT2, DNMT3A, EML3, XPO4, IER5L, LMO7, CCDC126, IRAK2, KDM2B, PDIK1L, FMO4, LY6D, PLIN2, ATP11B, VPS13C, SPTLC2, AMIGO2, PLVAP, ZXDC, KANSL2, POC1B, FBLN2, TREM1, TRIM35, KCTD7, PLK2, C1orf56, JAG1, XKR8, BLTP1, NEK4, TMUB2, POLH, LYPLAL1

Column: pcbi.1010761.s009.xlsx-Epi_GEMs-V2084
Genes (43): EFHC1, PDE12, SPATA33, FAM13A, ABHD5, SYNPO, ABCC10, ZBTB24, UBE2Q1, PAPOLG, DPP8, TNFRSF18, ANO9, ECM2, OGG1, TSC2, SENP1, TAOK2, IFIT3, ABAT, RNF19B, PBX2, LAIR2, GPALPP1, ZNF644, FAM199X, CUX1, DNAAF1, SLC8B1, ZFYVE26, AEBP1, PYROXD1, TMEM63A, DMTF1, TWIST2, CFAP20, ZBTB22, MFSD8, TASOR, DUSP2, MBD3, BBS9, RUBCNL

Column: pcbi.1010761.s009.xlsx-Epi_GEMs-V2085
Genes (47): NACA2, NAPB, TRIP12, ADH7, BEX4, RHOU, MLH3, ACER3, SP2, ITGB4, MYLK, ZNF654, EP400, DCLRE1C, DGKD, BRD3, EFR3A, SNAI3, ZNF236, SEMA7A, R3HDM2, UBR4, CCDC97, PRXL2A, SUPV3L1, DDIT3, KLHL20, RUNX1, NUDT16, ALDH3A1, ZNG1B, SOX2, BLTP2, FAM8A1, OCEL1, C2orf42, NPIPB5, AOC1, SLCO2A1, TASOR, AMY2B, B3GNT2, SETD4, APOBEC3D, ZNF251, CASC3, AEBP2

Column: pcbi.1010761.s009.xlsx-Epi_GEMs-V2086
Genes (44): KMT2B, SUPV3L1, LRRC17, NFATC2IP, NUDT16, ERMP1, PXK, TXNDC11, POGZ, CLMN, ZNF646, RHOT1, LETM2, MYSM1, ANKRD27, UBR3, MTFP1, MIDN, MBD6, IPMK, IER3, CDADC1, PPBP, LARP4B, PANK3, STAG1, CABIN1, SUSD6, TET2, ZNF692, SMURF2, USP20, NUP214, ZNF525, MVD, ZNF182, TYW5, CPPED1, TTLL4, AP1G2, SNX13, FBN2, GOLGA8A, SLC2A11

Column: pcbi.1010761.s009.xlsx-Epi_GEMs-V2087
Genes (45): VTI1A, ZNF302, NUMA1, CCAR2, TPSAB1, ZFX, ZXDC, CENPW, NPL, EGR2, RARRES2, CAMK1, C10orf95, AMMECR1, DENND3, NCDN, CYP1B1, C3orf62, ARMC7, MMS22L, RGPD5, GPATCH2L, KRI1, DENND11, RUNX1, COL18A1, UBR3, CYSLTR1, WHAMM, PFKFB4, FBXW4, LYRM9, DMXL1, CACNA2D3, SPON1, VPS41, FYCO1, SST, ARHGAP29, MYLIP, MINDY2, NLRP12, EXOC3, PRMT7, CLEC4E

Column: pcbi.1010761.s009.xlsx-Epi_GEMs-V2088
Genes (45): HMBOX1, SRF, MAGT1, ABTB3, ANKRD49, FRMD8, ACCS, SEMA3C, PRIMPOL, SLC7A5, PIP4P2, KLHL20, MSL2, ITGB2, SIPA1L3, ENC1, RNF138, ZNF80, UBQLN2, ATP1B3, ARHGAP29, EPHA2, WASHC2C, SRD5A3, RAB13, EFHC1, ZNF567, ULK3, ASXL1, EHF, FBXO28, STK24, VMO1, INTS15, RASSF6, SLC2A14, TMEM116, TBPL1, PRR5L, ZNF117, TSC2, ARIH2, HK2, DNAJC10, STAT5A

Column: pcbi.1010761.s009.xlsx-Epi_GEMs-V2089
Genes (46): IL4I1, RB1, TCTA, EPB41L3, FOXP4, EDN2, NCCRP1, CDKN2C, WWP2, SHD, STK11, SBNO1, MEOX1, SETDB2, CWF19L2, PCID2, TNRC6C, SDE2, SEC24B, STIM1, PDE7B, DMAC2L, HMG20A, SIDT1, TVP23C, ZBTB4, SHROOM4, TUBGCP5, SUPT3H, FAM174B, OTOA, MT1M, COL3A1, ZNF790, SPIN2B, CHKB, PDE6G, TAF6L, GATAD2B, SLC25A45, RAB12, HCFC1, HHEX, GALNT6, PPWD1, STAG3

Column: pcbi.1010761.s009.xlsx-Epi_GEMs-V2090
Genes (43): ATG2A, RGS3, KCNMA1, DPF2, TRMT10B, LAMB2, DCAF8, HIPK1, SNX27, CEP295, OCLN, TEP1, BRWD3, ARHGEF3, GSTM3, PATZ1, DUSP28, TMEM209, ERCC6, DMAC2L, WHRN, RANBP10, TLK1, XKR8, F5, POLG, ZNF776, ARNT, PDE12, SMYD4, RINL, RMDN2, EGR2, PLEKHO2, COL5A1, NFE2, TTLL3, MAPK14, ZNF830, IDE, PPP1R3E, ACSF3, CCL23

Column: pcbi.1010761.s009.xlsx-Epi_GEMs-V2091
Genes (46): LUM, CLCN5, IER2, PDS5A, SLC2A11, CLDN4, VPS26B, OTUD3, ARL4A, NPIPB15, DLL4, PRMT7, SMYD4, ZNF264, PBXIP1, TLE3, CLASP2, CMPK2, ZNF784, ZNF318, NLRC5, ICA1L, TTLL4, CADM1, ZFP62, NPDC1, FBXL4, CCDC191, KLHL20, IP6K1, WAPL, DDX19A, KAT7, HMGCS1, CD300A, AZGP1, HSPH1, NBPF9, CDS2, TUT1, SIGLEC10, PLAG1, ZC3H18, KLC1, TMEM204, CD24

Column: pcbi.1010761.s009.xlsx-Epi_GEMs-V2092
Genes (39): FEM1B, NOMO3, WRN, SNTB1, EHMT2, NFKB1, ARHGEF26, MDM4, RNFT1, NXPE3, PAXBP1, RAB4B, ZNF677, GAN, SLC11A1, ABHD10, VPS52, CNOT11, RFFL, LPCAT4, GBP3, RNF43, USP49, TBK1, SS18L1, LEAP2, KMT2B, KLHL26, NEIL1, SEL1L, GTF2H2, ZNF644, TRIQK, TEPSIN, SMURF2, DOCK5, ELK3, AZGP1, SMARCD3

Column: pcbi.1010761.s009.xlsx-Epi_GEMs-V2093
Genes (46): PDGFRL, POU3F1, ZNF83, SEC24C, TUBB, FBRSL1, UHRF2, NOL9, CCDC32, RUFY2, KDM1B, CMTR1, EPG5, SH2D3A, FZD3, MAL2, HDIP1, KMT5C, SPIN4, KIF20B, ATP10A, SNCG, DCAF16, PRPF39, UBR3, NOCT, NPIPB4, MIEF1, DDHD2, FBXW11, EREG, ACAD8, ABHD2, PLCL1, ZNF26, SULT1A3, LTBP4, LMTK2, MTUS1, RABL2A, CENPT, SMG6, RP9, RNF146, RBM26, MAP2K4

Column: pcbi.1010761.s009.xlsx-Epi_GEMs-V2094
Genes (42): ADHFE1, SIPA1L1, MAP9, EFHC1, L3MBTL3, SOS1, EDN2, ETNK1, LIPT1, BAHD1, ATXN7L1, VNN2, OPRL1, SETD5, ACOT7, DDI2, RGP1, RFXAP, POLR3E, ATP6V1A, ZNF302, KLHL3, MT1X, RASSF2, H2BC21, TMEM167B, TAOK2, NCOA1, IRAK1, ZFX, ZNF222, MRNIP, RHBDF2, PTER, HIPK2, ZNF644, LY6G5C, CD1E, EXOC8, MAPKAPK2, RANBP2, CREBBP

Column: pcbi.1010761.s009.xlsx-Epi_GEMs-V2095
Genes (45): CRCP, BRD1, SMAD3, MAP2K7, HUS1B, GPS2, CENPL, CARF, GPRIN3, ACAP3, SLC26A11, SLC30A1, ZNG1E, NRIP1, RETREG3, ITGA10, CEP295, CCDC97, GTPBP1, DBT, KCTD13, ZNF41, GMEB1, SLC16A7, TIPARP, ZBTB35, SMCHD1, BEX4, HPS4, JUNB, LRRC17, MED15, ACP5, SLC16A6, FOXK1, CLSTN1, ZBTB21, DDX60L, ZNF605, TAF8, CTBP1, ZNF296, SACM1L, SMOX, SPINT1

Column: pcbi.1010761.s009.xlsx-Epi_GEMs-V2096
Genes (42): RNF24, KLRC2, CCDC146, GDF11, PGLYRP2, PDZD8, STARD4, ELF3, NBPF10, ASF1A, FCHO1, CHMP7, NOL9, WDR89, FAM193A, PID1, CD83, U2AF1L4, GALNT11, PIK3R1, CCDC180, ZNF512, LEMD3, CC2D1A, CDKN1C, SLAMF1, RFX1, UBE3D, CHD3, ADRB2, GMEB1, WDR26, RIN3, SCO2, HOXB3, SLC25A36, GPM6B, PIGM, RNF4, AUTS2, POLG2, TP53INP2

Column: pcbi.1010761.s009.xlsx-Epi_GEMs-V2097
Genes (47): KIAA0319L, NPDC1, CLMN, CCDC159, GMCL1, RNF220, ZNF514, BRD3, WDR27, DUSP1, TBC1D31, RALGAPB, CHMP6, NIBAN1, MIOS, RDH5, NHSL2, EEIG1, TMEM176B, ANK3, NFX1, LST1, RGCC, LINS1, FBXO11, ABAT, SOCS2, FOXJ2, PRR14, MAPK14, MZF1, GATAD2A, WHAMM, RBM27, ATP2B4, RGS14, TAF8, CLEC4A, METAP1D, PPIL2, VPS54, GDPGP1, SRGAP2, CUL3, SCEL, RREB1, PCDH1

Column: pcbi.1010761.s009.xlsx-Epi_GEMs-V2098
Genes (47): TENT5A, RCAN1, SBNO2, SNAPC4, PPIC, PLEKHG3, C12orf75, CNEP1R1, CCL19, BLTP2, BCAS3, SECISBP2L, FMR1, U2AF1L4, DCAF5, FADS3, HS3ST1, MAST3, PIAS3, PARP6, VIPR1, ANTXR2, AP3S2, ELMOD3, TNFRSF11B, ADAT1, ARHGEF9, MAFF, NBPF10, LPIN2, ALG12, CEP290, ZC3H7A, DUSP22, RASA4, DPY19L3, NLRP1, UGDH, IRAK1, MTSS1, KCNMB3, SACM1L, TUT7, ZNF8, SLC9A6, KIF3A, SMARCC2

Column: pcbi.1010761.s009.xlsx-Epi_GEMs-V2099
Genes (42): CLASRP, CEMIP2, GTPBP10, EDNRB, DHX38, EPCAM, USP32, TSPYL2, ANO9, SHTN1, RABL2A, KYAT1, CEBPB, RNASEK, TSHZ3, PPIL2, FES, FHL3, WBP2NL, DAGLB, SPATA6, SBNO1, PIBF1, ASPHD2, MAPK8IP3, TRIQK, YTHDF3, TMEM120B, NCK2, SEC24D, MYC, TRAF6, WDR44, ZFC3H1, FOXO4, ARAP3, ZKSCAN1, GMEB2, GTF2H2, TREM1, YJU2B, CES4A

Column: pcbi.1010761.s009.xlsx-Epi_GEMs-V2100
Genes (48): CACNA2D4, ALDH3A1, SBNO2, EGR2, AHI1, AJM1, SNIP1, PLEKHO2, CNPPD1, NUP153, SMG7, KRT6C, FTH1, RSAD2, POM121C, RBM48, RAP1GAP2, SULT1C4, TIMP1, ZNF121, AP1AR, DHX30, PRSS27, HPSE, PBX3, CISH, HIP1, DGCR8, MZF1, USF1, IRGQ, SELENOO, RARA, STAT4, ZNF766, TNRC6C, GABPA, GTPBP2, MPEG1, ENTPD4, FEM1A, NINJ2, MPP7, SF3A1, OGT, FOSL2, VCPKMT, DENND2D

Column: pcbi.1010761.s009.xlsx-Epi_GEMs-V2101
Genes (41): MED1, SDCBP2, POLR3E, ZNF764, UGGT1, KICS2, ARSD, GPR27, ANXA1, CLEC2D, IL11RA, TGFA, MTA2, TMTC2, TMEM45A, NOXA1, AKTIP, ZNF397, MAGIX, ZNF414, NBPF11, ZFAND4, XPO6, CHI3L2, URI1, ABHD10, TCF7, LRCH3, MGLL, RNF113A, ZNF264, TAF3, TXNDC16, AP4B1, ABCG1, MEX3C, THAP2, RBP7, CTSK, CST7, FHIP2A

Column: pcbi.1010761.s009.xlsx-Epi_GEMs-V2102
Genes (41): NAB1, FCGBP, SNX29, MACC1, HHAT, TMEM143, ZNF829, CDH13, TMEM156, ZNF121, ZNF276, TENT5C, TSPOAP1, ABI3, WWP1, RNF168, SPIN2B, PTN, ZNF143, CASP10, DENND4A, SENP1, STXBP3, CRKL, SRBD1, VPS52, ANGPTL4, ZNF605, GMCL1, ATR, HARBI1, SDC4, AZGP1, LRRC27, NHLRC4, RNF157, CNOT6, ZNF317, MAP3K1, UCN, RRM2B

Column: pcbi.1010761.s009.xlsx-Epi_GEMs-V2103
Genes (48): TRIM52, IFIT5, BRCC3, AHI1, APOE, KDM3B, CCNB2, SERINC5, DGLUCY, NAA25, DUSP10, SCAMP1, HDAC4, RNF38, EPS8L1, SOCS1, GALNT1, MORC3, FOXN2, RARA, ABCA7, AKR1C1, FAM193A, GRIPAP1, AGFG1, FANK1, FKBP15, MAP3K12, SLC49A3, LDLR, PRR5L, MAP1A, GOLM2, ZNF507, NEK8, TUBGCP6, SP140L, USP9X, RAP1GAP2, CENPF, KRT86, CASP10, TUT1, HDIP1, RANBP6, FAM8A1, JUN, USP24
